Paper: PMC11408630
Source: Rummagene, which extracts columns of genes from supplementary tables. Genes are given as human symbols even where the study used another organism, and not in the table's order.

Column: 41419_2024_7063_MOESM1_ESM.pdf-0-Gene
Genes (7): RPL32, TFRC, HMOX1, COL1A1, CDKN1A, HAMP, FN1
